Paper: PMC5572956
Source: Rummagene, which extracts columns of genes from supplementary tables. Genes are given as human symbols even where the study used another organism, and not in the table's order.

Column: peerj-05-3751-s009.xls-Supplementary_table_3-Unnamed_1
Caption: when considering exclusively a stringent threshold of FDR ≤ 0.01 and fold-change ≥ 2 (**Table S4**)  The differentially expressed genes (DEGs) identified in our analysisDEGs were analyzed by using the DEseq R package. The absolute value of Fold Change ≥2 and False Discovery Rate (FDR) ≤ 0.01 were adopted as the criteria for determining the significance of differential gene expression  Click here for additional data file
Genes (919): ABCC6, ABLIM2, ACAP1, ACBD4, ACCS, ACTL8, ADAMTS1, ADAMTS13, ADAMTS16, ADGRB1, ADGRG6, ADM, ADM2, ADORA1, ADORA2A, ADRB2, AEN, AFAP1L1, AGBL3, AIM2, AIRIM, AK9, AKAP12, AKR1C1, AKR1C2, AKR7A3, ALDH1A3, ALG1L2, ALPK1, ALPK3, ALX4, AMIGO2, AMT, ANGPTL4, ANKRD18A, ANKRD29, ANKRD37, ANKRD65, ANO1, AOC2, AOC3, AP1AR, APH1B, APOL3, APOLD1, AQP11, AQP3, ARB2A, ARC, AREG, ARG2, ARHGAP11B, ARHGAP22, ARHGAP31, ARHGAP33, ARHGEF10L, ARHGEF37, ARHGEF39, ARHGEF9, ARID3B, ARL17A, ARL4C, ARTN, ARV1, ARVCF, ASAP3, ASB16, ASIC1, ASIC3, ASPG, ATF3, ATF4, ATF7IP, ATF7IP2, ATG10, ATG16L2, ATP1B1, ATP6V1E2, ATP8B3, ATPSCKMT, AURKA, B3GNT2, B4GALT6, BARX2, BCAR3, BCL11A, BCL6, BHLHE40, BIRC7, BMP2, BMP2K, BNC1, BSN, BTBD8, BTG1, BTN3A1, C11orf71, C1QTNF3, C1QTNF6, C1orf116, C1orf210, C2orf81, C3orf18, C5AR1, CACNA1H, CACNG8, CALB1, CAMK2N1, CAPS, CARD6, CARD9, CARNS1, CASP10, CBX7, CCDC125, CCDC61, CCDC68, CCDC88B, CCL22, CCL5, CCN1, CCN2, CCNA1, CCNB2, CCNE2, CCNF, CD55, CD7, CD70, CDC14A, CDC25A, CDC25C, CDC42EP3, CDKN1A, CDKN2AIP, CDKN2B, CDKN3, CDR2L, CEBPB, CEBPD, CEMIP2, CEMP1, CENPE, CENPF, CEP131, CEP250, CFAP263, CGN, CHAC1, CHIC2, CHRM3, CHST2, CIITA, CIMAP1C, CIT, CLDN5, CNST, CNTRL, COL9A3, CPEB2, CPEB4, CRACDL, CRB2, CRIM1, CRISPLD2, CROCC, CRY1, CSAD, CSF2, CSRNP1, CSRNP2, CTH, CTPS2, CXCL8, CYB561D1, CYB5R5, CYP1A1, CYP1B1, CYP26B1, CYP2E1, D2HGDH, DAGLA, DAPK1, DCAKD, DDIT3, DDIT4, DDR2, DEF6, DEMA1, DENND2B, DEPDC1, DEPP1, DET1, DGAT2, DHFR2, DHODH, DHRS2, DIAPH2, DIPK2A, DIXDC1, DLGAP5, DLL4, DLX2, DLX4, DMBX1, DNAJB9, DNMT3A, DPP6, DRD4, DTL, DUSP1, DUSP10, DUSP18, DUSP4, DUSP5, DUSP6, E2F7, E2F8, EEPD1, EFCAB13, EFNB2, EGFR, EGLN3, EGR3, EGR4, EHD1, EHHADH, EID3, EIF5A2, ELAC1, ELOVL4, EMILIN3, EMP1, EN2, ENGASE, EOMES, EPHA2, EPN3, EPOP, ERMARD, ERO1B, ERRFI1, ESPNL, ETS1, ETV5, EVA1C, EXOC3L4, EYA1, EYA2, EZH1, F2RL1, F3, FAM107B, FAM110C, FAM111B, FAM151A, FAM167A, FAM186A, FAM222A, FAM227A, FAM50B, FAM78A, FAM89A, FAT2, FAT4, FBXL3, FBXO16, FBXO30, FBXO48, FERMT2, FGD3, FGF2, FGFBP1, FHL2, FLI1, FNIP2, FOS, FOSB, FOSL1, FOXC1, FOXC2, FOXD1, FOXD2, FOXF1, FOXL1, FOXN2, FOXO6, FOXQ1, FRA10AC1, FRMD6, FRMD8, FUT2, FUT3, FYN, FZD9, GAB2, GABARAPL1, GABPB2, GADD45A, GADD45B, GADD45G, GALNT9, GAREM1, GARNL3, GAS2L3, GBX2, GCLC, GCLM, GCNT3, GDF15, GDF6, GEM, GEMIN8, GFPT2, GHRL, GIN1, GJA3, GJB3, GJB4, GJB5, GLCCI1, GLS, GOLGA8N, GPAT3, GPCPD1, GPR137C, GPR176, GPR20, GPR37L1, GPT, GRAMD1C, GRAMD2A, GRAMD2B, GRB7, GRK4, GRPEL2, GRTP1, GSAP, H1-0, H6PD, HAS3, HBEGF, HDAC11, HDAC9, HECA, HEMK1, HERPUD1, HHAT, HHEX, HIPK1, HIPK3, HIVEP1, HK2, HMGCL, HMMR, HMOX1, HOXB13, HOXB5, HOXC8, HR, HS3ST1, HSD17B3, HSD17B6, HSD17B7, HSF4, HSPA13, HSPA6, HSPG2, HTR7, HYKK, ICAM5, IER5, IFI44L, IFT172, IFT38, IGFBP3, IGFN1, IL11, IL17RE, IL1A, IL1B, IL1RN, IL20RA, IL20RB, IL6ST, ING1, INHBE, IPMK, IRAK1BP1, IRAK2, IRS2, IRX2, ITGA2, ITGA6, ITGB8, ITPRID2, ITPRIP, JAG1, JAK3, JCAD, JDP2, JPH1, JUN, KBTBD3, KBTBD8, KCNAB3, KCNG3, KCNIP2, KCNK1, KCTD12, KCTD9, KDM1A, KDM3A, KDM6B, KDM7A, KHK, KIAA0319L, KIF20A, KIF21B, KITLG, KLF14, KLF15, KLF3, KLF4, KLF5, KLHDC7A, KLHDC9, KLHL12, KLHL13, KLHL15, KLHL21, KLHL24, KLHL3, KLHL30, KLHL31, KLK14, KSR2, L3MBTL1, LAMB3, LDLR, LENG8, LGALS9C, LIAT1, LIN54, LIN7B, LIPE, LMO1, LMTK3, LMX1B, LONRF3, LPIN3, LRATD2, LRRC20, LRRC32, LRRC37A, LRRC37A2, LRRC4B, LRRC8A, LRRIQ1, LSP1, LURAP1L, LYPD1, LYRM7, MAB21L4, MAFA, MAFB, MAFF, MAFK, MALT1, MAMDC4, MAML2, MAMSTR, MAN1A1, MAP1B, MAP2K6, MARCHF2, MCAM, MCTP1, MDM4, MEGF8, MEIS1, METAP1D, METRNL, MEX3B, MFSD2A, MICAL2, MINDY1, MKS1, MORC3, MORN4, MPZL2, MRC2, MROH7, MSC, MSH5, MSS51, MSX1, MT-ATP6, MT-CYB, MT-ND3, MT-ND5, MT-ND6, MTHFD2, MUC13, MUC20, MVB12B, MX1, MXD1, MYBL1, MYH15, MYLK, MYLK2, MYLK4, MYOM3, N4BP3, NAIP, NAMPT, NATD1, NAV2, NAV3, NCAPD2, NCF2, NCOA7, NCR3LG1, NDC80, NDRG1, NEDD9, NEIL2, NEURL1, NEURL1B, NFATC2, NFE2, NGEF, NIPAL1, NKX1-2, NKX2-8, NKX3-1, NLRX1, NMNAT1, NOG, NOTUM, NOXA1, NPIPB11, NPW, NR1D1, NR1D2, NR1H3, NR4A1, NR4A2, NREP, NRG1, NRIP2, NT5E, NTN4, NUDT12, NUDT16, NUDT18, NUTM2B, NUTM2D, OBSCN, OMA1, ORC6, OSBPL7, OSR2, OTUD1, OVGP1, OXSR1, P2RY6, PAAF1, PAG1, PALM2AKAP2, PAPLN, PAQR5, PARP10, PCDH9, PCSK1, PCSK4, PDE9A, PDLIM3, PDZD7, PELI1, PELI2, PELO, PER2, PERM1, PFKFB2, PGAP2, PGBD5, PGF, PGPEP1, PHACTR1, PHF1, PHLDA1, PHLDA2, PHLDB2, PIF1, PIGC, PIGZ, PIK3AP1, PIM1, PITPNC1, PITPNM3, PLA2G4B, PLA2G4F, PLAGL1, PLAU, PLCB1, PLCB2, PLCH2, PLEKHG6, PLIN4, PLK1, PLK3, PMAIP1, PNPLA8, PNPO, POF1B, POLR3GL, PPFIA3, PPM1D, PPP1R15A, PPP1R15B, PPP1R3F, PRDM1, PRICKLE1, PRPF40B, PRR11, PRR36, PRR5L, PRRG4, PSD4, PSRC1, PSTPIP1, PTAFR, PTGER4, PTGS2, PTHLH, PTPRE, PTPRM, PXDC1, PXMP4, QTGAL, RAB26, RAB3A, RAB3B, RAB4B, RAB7B, RADIL, RALGPS1, RAPH1, RASD1, RASGRF2, RASL11A, RASSF4, RBM15, RBM43, RCCD1, RCOR2, RDH10, RDH16, RFESD, RGL1, RGL3, RGMA, RGMB, RGS16, RHEBL1, RHPN2, RICTOR, RIMBP3, RIMS3, RNASE10, RNF112, RNF207, RNF217, RNF223, RNFT2, ROR2, RORA, RP1L1, RPH3AL, RRAD, RUMY1, RUMY2, RUMY3, RUMY4, S1PR3, SACK1F, SAMD12, SAMD15, SAMD4A, SAMD9L, SAV1, SCAMP5, SCAPER, SCMH1, SCRN3, SDC2, SDCBP, SDSL, SEC14L1, SEC31B, SELPLG, SEMA7A, SENP8, SERINC4, SERINC5, SERPINB2, SERPINB5, SERPINE1, SERTAD2, SESN2, SFI1, SGO2, SGPP1, SH2D3C, SH3RF1, SH3RF2, SH3TC2, SHISA2, SHISA9, SHOC1, SIPA1L2, SIRT1, SIRT3, SKIL, SLC12A2, SLC15A2, SLC16A8, SLC22A4, SLC24A1, SLC25A25, SLC2A1, SLC30A1, SLC35F3, SLC38A1, SLC38A2, SLC41A1, SLC5A12, SLC5A3, SLC6A12, SLC6A6, SLC7A11, SLC7A6, SLC9A2, SLC9B2, SLCO1B3, SLCO4A1, SLIT2, SLITRK5, SLX4IP, SMIM13, SMKR1, SMOX, SMPD3, SNAI1, SNAI2, SNRK, SNX16, SOCS1, SOCS5, SOWAHC, SOX9, SP110, SPAG1, SPAG16, SPANXB1, SPATA7, SPDYE1, SPDYE5, SPHK1, SPRED1, SPRY2, SPRY4, SPTBN5, SQLE, SRGAP3, SRMS, SRPK3, SSTR5, SSUH2, STARD9, STC2, STK17B, STK33, STX11, STX1B, STX3, SUOX, SUSD4, SYNE1, SYP, SYT15, TACSTD2, TAF4B, TBC1D16, TBC1D32, TCAF2, TDRKH, TECPR1, TENT5C, TEX22, TGFA, TGFBR3, THBD, THBS1, THBS4, THNSL1, TIGD1, TIGD3, TIMP3, TIPARP, TIPE1, TLDC2, TLE4, TLR3, TMC5, TMCO4, TMEM107, TMEM125, TMEM158, TMEM187, TMEM218, TMEM254, TMEM266, TMEM270, TMEM37, TMEM47, TMT1A, TNFAIP3, TNFRSF12A, TNFRSF13C, TNFRSF14, TNFRSF18, TNFRSF21, TNFSF10, TNFSF14, TNFSF9, TNXB, TOP2A, TP53INP2, TP73, TPBG, TPRG1, TRADD, TRANK1, TREH, TRIB1, TRIB2, TRIM17, TRIM23, TRIM36, TRIM45, TRIM52, TRIM54, TRIM6, TRIM66, TRIM69, TRPC1, TRPM4, TRPV6, TSC22D1, TSC22D2, TSSK2, TSSK4, TTBK1, TTC12, TXNIP, TXNRD1, UBASH3B, UCN, UGDH, USP1, USP53, VANGL2, VASN, VEGFA, VEGFC, VIPAS39, VMAC, WASF3, WDR31, WNT6, WNT7A, WWTR1, XCL1, XYLT2, YOD1, YPEL1, YPEL5, ZBTB21, ZBTB34, ZFAND5, ZFP36L2, ZFP90, ZG16B, ZIC2, ZIC5, ZNF114, ZNF19, ZNF333, ZNF362, ZNF367, ZNF397, ZNF425, ZNF469, ZNF549, ZNF595, ZNF618, ZNF654, ZNF658, ZNF703, ZNF704, ZNF717, ZNF789, ZNF816, ZNF839, ZSWIM4, ZSWIM6
